Paper: PMC10806268 (part 30 of 167)
Source: Rummagene, which extracts columns of genes from supplementary tables. Genes are given as human symbols even where the study used another organism, and not in the table's order.

Column: mmc5.xlsx-h_all_v2022_1_Hs_symbols-Unnamed_96
Genes (1864): A4GALT, AARS2, ABCA12, ABCA3, ABCA4, ABCB7, ABCC8, ABHD1, ABHD12, ABHD2, ABHD6, ABLIM1, ABT1, ACAD8, ACAD9, ACADL, ACE, ACIN1, ACKR4, ACOT7, ACOX3, ACOXL, ACSL1, ACSL5, ACSM4, ACSM6, ACTA2, ACTB, ACTC1, ACTG1, ACTL6A, ACTN1, ACTR6, ACVR1C, ADAD1, ADAM15, ADAM17, ADAM20, ADAMTS18, ADAP1, ADCY3, ADCY7, ADD1, ADGRA2, ADGRF5, ADGRV1, ADH4, ADIPOQ, ADM2, ADNP, ADNP2, ADORA1, ADORA2A, ADORA2B, ADPGK, ADRA1A, ADRA2A, ADRM1, ADSL, AGO3, AGRN, AGT, AHI1, AIDA, AIF1L, AKAP5, AKR1C1, AKR1C3, AKT1, AKT1S1, AKT2, ALDH1A3, ALDH2, ALKAL1, ALKBH5, ALLC, ALOX15B, ALOX5, ALPG, ALPL, AMD1, AMELX, AMFR, AMIGO1, AMOT, ANAPC11, ANAPC15, ANAPC4, ANGPT2, ANK2, ANKIB1, ANKRD13B, ANKRD23, ANKRD27, ANKRD31, ANO2, ANO5, ANO6, ANP32B, ANTKMT, ANTXR1, ANXA1, AP1G1, AP1S2, AP2M1, AP3D1, AP5S1, APBB1, APEX2, APLNR, APOA1, APOA4, APOC1, APOE, APOM, APOO, APP, APPL1, AQP2, AQP4, AR, AREG, ARF1, ARF6, ARFGAP3, ARFIP1, ARHGAP4, ARHGAP6, ARHGEF10L, ARHGEF6, ARID2, ARID3A, ARL2, ARL8A, ARL8B, ARMC5, ARPC1A, ARRB2, ARX, ASAP2, ASB1, ASCL1, ASH2L, ASIC1, ATAD2, ATF1, ATF2, ATF5, ATF6, ATM, ATOH7, ATP13A2, ATP1B1, ATP2A1, ATP2B1, ATP2B2, ATP5F1A, ATP5IF1, ATP5MC2, ATP5PB, ATP6V0D1, ATP6V1F, ATP6V1G1, ATP6V1G2, ATP6V1G3, ATP8A2, ATP8B1, ATPSCKMT, ATR, ATXN7L3, AURKA, AVP, AVPR1B, AXIN1, AXL, AZU1, B3GALT2, B3GALT4, B4GALT1, B4GALT6, BACE1, BAD, BAIAP3, BARD1, BARHL2, BATF, BATF2, BBS2, BBS4, BCCIP, BCHE, BCL10, BCL2, BCR, BEST4, BHLHA15, BICD2, BIN1, BIRC3, BIRC5, BLID, BLMH, BMP10, BMP4, BMP6, BNIP1, BNIP3, BORCS6, BPGM, BPHL, BRD7, BSCL2, BST2, BTG1, BTK, BUB1, C11orf65, C1QBP, C1QC, C1R, C5AR2, C6orf120, C6orf89, CAB39, CACNA2D1, CACUL1, CADPS, CALR, CALY, CAMK2A, CAP1, CARD11, CARD16, CASP2, CASP3, CASP5, CASP9, CATSPER2, CATSPER4, CAV1, CAV3, CBL, CBX1, CBY1, CCBE1, CCDC154, CCL20, CCL21, CCL22, CCL23, CCL27, CCL3, CCL4L2, CCL5, CCL7, CCL8, CCM2, CCN1, CCNA1, CCNB3, CCND1, CCNG1, CCNI, CCNT2, CCR1, CCR2, CCR3, CCR4, CCSAP, CCT5, CD109, CD160, CD19, CD200, CD200R1, CD207, CD274, CD300A, CD300LB, CD36, CD3G, CD46, CD55, CD74, CD80, CD9, CDC23, CDC42, CDC42BPA, CDC50A, CDCA8, CDHR2, CDK1, CDK16, CDK5RAP2, CDK7, CDKN1C, CDT1, CEACAM1, CELF4, CEND1, CENPA, CEP120, CER1, CES1, CFAP161, CFAP53, CFAP65, CFB, CFL1, CFLAR, CFTR, CGA, CHD6, CHMP1A, CHMP2B, CHMP3, CHMP4C, CHN2, CHP1, CHRM1, CHRM2, CHRM4, CHRNA2, CHRNA3, CHRNA7, CHST11, CHST12, CHTOP, CHUK, CIBAR1, CKS2, CLCN3, CLCNKB, CLDN16, CLDN18, CLDN3, CLEC14A, CLEC4D, CLIC3, CLIP3, CLK3, CLNK, CLRN3, CLTCL1, CLU, CMA1, CMKLR1, CMPK1, CMTM3, CNGA3, CNOT2, CNOT6, CNPY4, CNTFR, CNTN4, CNTN5, CNTNAP2, CNTROB, COBL, COG1, COL19A1, COL1A1, COL28A1, COL4A2, COL8A1, COMP, COPB1, COPG2, COQ8B, COQ9, CORO1A, COX19, COX5B, COX8A, CP, CPA3, CPA4, CPLX1, CPS1, CRADD, CREB3L1, CRTAM, CRTC1, CRYAB, CSF1R, CSF2RB, CSK, CSMD1, CSN2, CSNK1E, CSNK2B, CSPG4, CST11, CST3, CTBP1, CTHRC1, CTNNB1, CTNNBIP1, CTNND2, CTRB2, CTSA, CTTNBP2, CUL3, CWC15, CXCL10, CXCL2, CXCL8, CXCL9, CXCR3, CXCR4, CXCR6, CYB561D2, CYB5R3, CYBB, CYCS, CYFIP1, CYLC2, CYLD, CYP11B2, CYP17A1, CYP19A1, CYP26B1, CYP27C1, CYP2C19, CYP2F1, CYP2U1, CYP4F12, CYP7B1, CYTH1, DAB1, DAB2, DAD1, DAPK2, DAXX, DAZL, DBN1, DBNL, DCAF11, DCN, DCP2, DCTD, DCTN1, DCTN6, DDIT3, DDIT4, DDX1, DDX11, DDX3X, DDX5, DDX55, DEFA1B, DEFB119, DERL2, DFFA, DFFB, DGAT2, DGKB, DGKQ, DHFR, DHODH, DHRS4, DHTKD1, DHX36, DHX8, DHX9, DKK1, DLG4, DLGAP5, DLL1, DLL4, DLX3, DMRT1, DMTN, DNAAF1, DNAAF11, DNAAF4, DNAH1, DNAH6, DNAI2, DNAJC10, DNAJC5, DNAJC7, DNM1, DNM2, DNMT1, DOCK1, DOCK4, DOP1B, DPYSL5, DQX1, DRD2, DRD4, DROSHA, DSCAM, DSG1, DTL, DTNBP1, DTX3L, DUSP10, DUSP6, DVL3, DXO, DYNC1I1, DYNC1LI1, DYNC1LI2, DYRK1A, DYSF, ECHDC1, ECT2, EDEM2, EDN1, EDNRA, EEF1D, EEPD1, EFHC1, EFHC2, EFNA1, EFNA5, EFNB3, EFR3A, EFTUD2, EGF, EGFL6, EGFR, EGLN2, EGLN3, EGR1, EGR3, EHD1, EHD3, EIF2A, EIF3I, EIF3K, EIF4EBP1, EIF4G1, EIF4G2, ELAC2, ELAPOR1, ELFN2, ELOA2, ELOVL4, ELOVL5, EMC10, EMD, EME2, EMILIN1, ENO2, ENPP2, EOMES, EP300, EPHA1, EPHA4, EPN2, ERBB2, ERBB3, ERCC1, ERCC2, ERCC6, ERRFI1, ESPL1, ESRRA, ESRRB, ETF1, ETFA, ETFBKMT, ETS1, EVC, EXOC6B, EXOC8, EXOSC8, EYA1, EZH2, EZR, F12, F2RL1, FADD, FAM171A1, FANCA, FAS, FBLN1, FBN1, FBXL20, FBXL6, FBXO27, FBXO31, FBXW5, FCGR1A, FCN3, FCRL1, FDX1, FEM1A, FEN1, FERMT1, FERMT2, FFAR1, FFAR3, FGD2, FGF1, FGF10, FGF12, FGF5, FGFR3, FGG, FGL1, FGR, FHL1, FKBP1A, FKBP1B, FKBP6, FKBP8, FKTN, FLCN, FLNA, FLOT2, FLRT3, FLT1, FMO4, FMO5, FMR1, FOS, FOXA2, FOXC2, FOXF1, FOXP3, FOXQ1, FOXRED2, FPGS, FRK, FSHR, FUOM, FURIN, FUT7, FUZ, FXR1, FXYD6, FYN, FZD1, FZD10, FZD3, G6PC2, G6PD, GABRA5, GABRD, GABRG1, GABRG2, GADD45A, GAK, GAL3ST3, GALE, GALNT10, GALNT15, GAMT, GANAB, GAPVD1, GAS6, GATA2, GATA3, GATA6, GATAD2B, GBA1, GBA2, GBP4, GBP5, GBX2, GCK, GCKR, GCLM, GCNT1, GDF2, GDI1, GEN1, GFPT1, GGA3, GGH, GHR, GHRHR, GHRL, GIGYF2, GINS3, GIPR, GK2, GLI2, GLMN, GNA11, GNAI1, GNAQ, GNG10, GNG8, GNGT1, GOPC, GP9, GPAM, GPC1, GPC2, GPC3, GPC4, GPD1, GPD1L, GPR174, GPSM2, GPX7, GRAMD4, GRB2, GRHPR, GRIA1, GRIA2, GRIK2, GRIN1, GRIN2A, GRK2, GRK3, GRN, GRP, GSDME, GSK3B, GSPT2, GSR, GSTT1, GSX2, GTF2H1, GTF2H2C_2, GTF2IRD1, GUCY2C, H2AB1, H2AC14, H2AC20, H2AC4, H2AC7, H2AC8, H2AX, H2AZ2, H2BC10, H2BC11, H2BC12L, H2BC18, H2BC26, H2BC3, H2BC4, H2BC6, H3-3B, H3C1, H3C11, H3C15, H3C2, H4C11, H4C12, H4C15, H4C4, H4C9, HACL1, HAO2, HAP1, HAUS6, HAVCR2, HBEGF, HBM, HCN2, HCRT, HDAC4, HEATR3, HERC5, HES5, HES7, HEXA, HEYL, HFE, HGS, HIF3A, HIPK2, HK2, HLA-B, HLA-DMA, HLA-DQB1, HLA-DRB1, HLA-F, HLA-G, HMGB1, HMGCR, HMOX1, HNRNPC, HNRNPK, HNRNPL, HNRNPU, HOXA11, HOXA7, HPRT1, HRAS, HRC, HRG, HRH3, HSD17B6, HSF1, HSP90AA1, HSP90AB1, HSPA1A, HSPA1B, HSPA4, HSPA6, HSPA8, HSPA9, HTR1B, HTR2A, HTR6, HTR7, HTRA1, HTT, IAPP, ICAM1, ICMT, IDE, IDH1, IDH3B, IDH3G, IDI1, IDO1, IFNA16, IFNB1, IFNK, IFT52, IGF1R, IGF2BP2, IGFBP3, IGFBPL1, IKBKB, IL10, IL10RA, IL12A, IL12B, IL13, IL13RA2, IL17RD, IL18R1, IL1B, IL1R1, IL1RAPL1, IL2, IL20RA, IL20RB, IL23A, IL27, IL27RA, IL2RA, IL33, IL36B, IL4, IL4R, IL6, IL6ST, IL7R, IMPACT, IMPG1, ING1, ING2, ING3, INO80D, INPP5A, INPP5D, INPP5K, INPPL1, INS, INSIG2, INTS3, IP6K2, IQCB1, IQSEC2, IRAK1, IREB2, IRF7, IRS1, ISCA2, IST1, ITGA4, ITGA6, ITGA8, ITGA9, ITGAL, ITGAV, ITGAX, ITGB1, ITGB1BP1, ITGB2, ITGB3, ITGB6, ITPKC, ITPR2, IVD, IVNS1ABP, JAK3, JUNB, JUP, KANK1, KANK3, KAT5, KCNA2, KCNA3, KCNAB3, KCNB1, KCNC1, KCND2, KCND3, KCNG1, KCNH6, KCNH8, KCNJ14, KCNJ3, KCNJ4, KCNK2, KCNK3, KCNN2, KCNQ1, KCNS1, KCNS2, KCNS3, KDELR2, KDF1, KDM1A, KDR, KHDC3L, KIF1B, KIF1C, KIF26B, KIF3A, KIF3C, KIF4B, KIF5B, KIT, KL, KLF12, KLF4, KLHDC1, KLK1, KMT2A, KMT5B, KPNA6, KPNB1, KPTN, KRAS, KRT27, KRT3, KRT5, KRT86, KRTAP3-3, KRTAP5-5, KYNU, L1CAM, L3MBTL1, LAMA1, LAMTOR3, LAMTOR4, LAP3, LAPTM4B, LARP1, LAT, LATS2, LCE3B, LCP1, LDB3, LDHC, LDLR, LEFTY1, LEO1, LEP, LGALS3, LGALS7, LGALS9B, LGR5, LILRA2, LILRB1, LIMS2, LIN7B, LIPA, LIPJ, LMBRD1, LMNA, LMO4, LMOD2, LNPEP, LNX2, LRAT, LRFN5, LRGUK, LRIF1, LRIT3, LRMDA, LRP2, LRP6, LRRC43, LRRC8C, LSM7, LTA, LTBP2, LY96, LYN, MACF1, MAD2L1, MAFB, MAGED1, MAGEE2, MAGEF1, MAGI2, MALT1, MAN1A1, MAN1C1, MAP1B, MAP1LC3B, MAP2K1, MAP2K2, MAP2K5, MAP2K6, MAP2K7, MAP3K10, MAP3K7, MAPK13, MAPK14, MAPK3, MAPK7, MAPK8, MAPK8IP3, MAPKAPK5, MAPRE2, MAPRE3, MASP2, MAX, MBOAT4, MBP, MCHR1, MCIDAS, MCM3, MCM4, MCTS1, MDC1, MECP2, MED1, MED30, MED4, MEF2C, MESP1, MET, METTL14, METTL21C, MFN2, MFSD2A, MGST3, MICU2, MIF, MLH1, MLLT3, MLST8, MMP13, MMP14, MMP28, MMRN1, MOB3A, MOB3B, MPV17L, MRAP, MRC1, MROH2B, MRPL10, MRPL23, MRPL38, MRPS21, MRPS35, MRPS6, MSGN1, MSN, MSX2, MT-CO1, MT-ND4, MT3, MTCH1, MTCL1, MTF2, MTHFD2L, MTMR3, MTMR6, MTPN, MTREX, MTX2, MUC1, MUC3A, MUSK, MX2, MYB, MYC, MYF5, MYH3, MYH9, MYL11, MYL12B, MYL2, MYMK, MYO1C, MYO1D, MYO1G, MYO7A, N4BP1, NAAA, NACC2, NAGPA, NAIP, NANOS2, NAP1L3, NAXE, NCAPD3, NCOA2, NCS1, NDEL1, NDN, NDNF, NDRG1, NDST2, NDST4, NDUFA11, NDUFA6, NDUFA7, NDUFA8, NDUFB4, NDUFC1, NDUFS3, NDUFS8, NEK2, NES, NEURL1, NEUROD1, NEUROD4, NFATC2, NFATC3, NFE2L2, NFKB1, NFKBIA, NFKBIZ, NFYC, NGRN, NHERF4, NHP2, NID1, NINJ2, NKAIN2, NKX3-1, NLGN1, NLRC4, NMT2, NODAL, NOG, NOS1, NOS3, NOTCH1, NOTCH4, NOVA2, NPFFR2, NPHP4, NPHS1, NPM3, NPPA, NPR3, NPTXR, NR1H3, NR1H4, NRCAM, NRG1, NRG3, NRN1L, NRP1, NSD2, NSD3, NSDHL, NSFL1C, NSUN3, NSUN4, NT5C, NT5C3B, NTRK1, NTSR1, NUCKS1, NUDT14, NUMB, NUP153, NUP155, NUP214, NUP62, NUP88, NUS1, NVL, NXF3, ODF1, OGDHL, OGFR, OLR1, OMA1, OOEP, OPHN1, OPN1SW, OPRD1, OR1N1, OR2AG1, OR2T12, OR2T4, OR4D9, OR4S2, OR52R1, OR5AR1, OR5C1, OR5D14, OR5K4, OR8K5, OR8U1, ORC2, ORC5, ORM1, OS9, OSBPL7, OSR1, OTOP1, OTUB1, OXA1L, P2RX1, P2RX2, P2RX7, P2RY6, PAAF1, PABPN1, PACS2, PACSIN2, PAIP2, PAK1, PAK3, PAK5, PALLD, PALS1, PAPLN, PARD3, PARK7, PARP10, PARP2, PAX3, PCDHB1, PCDHGA3, PCK2, PCNA, PCSK5, PDCD10, PDCD11, PDE5A, PDGFA, PDGFD, PDGFRA, PDHX, PDK1, PDK2, PDPN, PDXP, PEMT, PENK, PER2, PEX11A, PEX13, PEX2, PFKFB2, PFN1, PFN4, PGAM5, PGF, PGK2, PGM3, PHB2, PHF2, PHLDB1, PHLDB2, PHLPP1, PHYH, PI16, PIGW, PIGX, PIH1D1, PIK3C3, PIK3CA, PIK3CG, PIK3R1, PIK3R4, PIK3R6, PIN1, PINK1, PINX1, PIP4K2C, PITPNM3, PJA2, PKHD1, PLA2G10, PLA2G12A, PLA2G15, PLA2G7, PLCB1, PLCB2, PLCB4, PLCE1, PLCG1, PLCG2, PLEK, PLEKHA1, PLEKHA5, PLEKHG4, PLEKHG5, PLEKHJ1, PLEKHO1, PLOD2, PLPP4, PLS1, PLSCR3, PLVAP, PLXNA1, PLXNA3, PMAIP1, PNPLA8, POLE3, POLR1G, POLR2C, POLR2D, POLR3C, POM121, POR, POU4F1, POU4F2, POU6F2, PPARA, PPARD, PPARG, PPARGC1B, PPCDC, PPFIA1, PPM1E, PPME1, PPP1R13L, PPP1R15A, PPP1R26, PPP1R2C, PPP2CA, PPP2CB, PPP2R1B, PPP2R3C, PPP3CA, PPP3CB, PPP4C, PPT1, PPT2, PRDM9, PRDX3, PRKACB, PRKCD, PRKCE, PRKDC, PRLHR, PRM3, PROCR, PROKR1, PROM1, PROS1, PRPF3, PRPS1L1, PRSS56, PSAT1, PSENEN, PSMA5, PSMA8, PSMB11, PSMB3, PSMB4, PSMB9, PSMD1, PSMD12, PSMD2, PSMD4, PSMD6, PSME1, PSME3, PSME3IP1, PTAFR, PTCH1, PTEN, PTGS2, PTK2B, PTPN11, PTPN9, PTPRC, PTPRS, PUM1, PVR, PYCARD, PYGB, RAB12, RAB13, RAB15, RAB21, RAB27A, RAB2A, RAB33B, RAB34, RAB35, RAB40A, RAB8A, RAB9A, RAC1, RAD1, RAD23A, RAD51, RAD54L, RAD9A, RAF1, RAMP1, RANBP9, RAP1A, RAP1B, RAPGEF4, RARG, RASGEF1C, RASIP1, RB1, RBBP4, RBM12, RBM42, RBP4, RBX1, RC3H2, REC114, RECK, RECQL5, REEP1, RELN, RERE, RETREG3, RFC5, RFFL, RFX4, RGPD4, RGS17, RGS4, RHAG, RHOA, RHOQ, RHOV, RINT1, RIPK1, RIPK2, RLF, RNASE10, RNASE2, RNF13, RNF152, RNF31, RNF6, ROMO1, RPA2, RPE65, RPL14, RPL15, RPL27, RPL37, RPL37A, RPL39, RPLP0, RPP25, RPS17, RPS3, RPS6KA3, RPS6KA6, RPS6KB2, RRAGD, RRS1, RSPO1, RSPO2, RTN2, RTN4, RTRAF, RUBCNL, RUFY3, RUVBL1, RUVBL2, RYR1, S100A10, S100A12, S100A7, S100A8, SAG, SAMD10, SAMD8, SAP30, SARAF, SAV1, SAXO6, SBNO2, SCAMP1, SCARB2, SCD5, SCIN, SCN1A, SCN4B, SCN5A, SCT, SCX, SDC1, SDC4, SDCBP, SEC13, SEC14L1, SEC16A, SEC63, SELENOW, SELL, SEMA3E, SEMA6D, SEPTIN2, SEPTIN4, SEPTIN9, SERINC5, SERPINA10, SERPINA9, SERPINE2, SESN1, SESN2, SETD2, SFRP1, SFRP2, SFRP4, SH2B1, SH3PXD2A, SHANK3, SHLD1, SHPRH, SHTN1, SIAE, SIGLEC16, SIL1, SIRT1, SIRT6, SIRT7, SIX2, SLA2, SLC10A1, SLC11A1, SLC12A2, SLC13A4, SLC15A4, SLC18A2, SLC19A3, SLC1A2, SLC1A3, SLC1A4, SLC1A7, SLC22A1, SLC23A2, SLC24A5, SLC25A21, SLC25A31, SLC26A5, SLC26A8, SLC27A2, SLC29A2, SLC30A10, SLC31A1, SLC34A1, SLC34A3, SLC36A2, SLC37A1, SLC38A2, SLC39A5, SLC46A1, SLC51B, SLC5A6, SLC6A17, SLC7A14, SLC8A3, SLC9A1, SLF2, SLFN13, SLIT2, SLITRK3, SLITRK6, SLN, SLURP2, SMAD2, SMAD4, SMAD7, SMARCA4, SMARCA5, SMARCC2, SMARCD2, SMARCE1, SMC1B, SMC3, SMC6, SMPD1, SMPD3, SMURF1, SNAI1, SNAP25, SNAPIN, SNCA, SNRPB2, SNRPF, SNX12, SNX30, SNX33, SOCS3, SOCS4, SOCS5, SORL1, SOX4, SOX8, SOX9, SP100, SPACA3, SPAG16, SPAG5, SPATA18, SPC25, SPHK2, SPICE1, SPINK5, SPINK7, SPINT2, SPNS2, SPOCK2, SPOPL, SPP1, SPPL3, SPRR2A, SPTBN5, SPX, SRC, SRCIN1, SRGAP2, SRPRA, SRPX2, SRSF2, SST, STAC, STAM, STARD13, STAT3, STAT6, STH, STK10, STK3, STK39, STMN1, STRA6, STRA8, STT3A, STX1B, SULT1A3, SULT1A4, SUMO1, SUN2, SWAP70, SYK, SYN3, SYNE1, SYNRG, SYT13, TAB3, TAC1, TACR1, TACR3, TAF10, TAF8, TAOK2, TAP2, TAPT1, TBC1D3, TBC1D5, TBC1D7, TBC1D8, TBCCD1, TBK1, TBX1, TBX2, TBX20, TBX3, TBX6, TBXA2R, TCF7L2, TCIM, TCP1, TEK, TEKT3, TENT4A, TEP1, TERF2IP, TERT, TET3, TEX10, TEX14, TFAP2B, TFCP2L1, TFPT, TFR2, TGFB1, TGFB1I1, TGFB2, TGFBR2, TGOLN2, THBS1, THPO, TIAM1, TIAM2, TIGAR, TIMM50, TIRAP, TJP2, TKTL1, TLK2, TLR3, TLR4, TLR5, TLR6, TLR7, TMC1, TMCC2, TMED2, TMED3, TMEFF1, TMEM144, TMEM163, TMEM192, TMEM230, TMEM38B, TMEM98, TMF1, TMOD1, TMPO, TMSB15A, TMSB15B, TMUB1, TNF, TNFRSF14, TNFSF11, TNFSF13B, TNFSF14, TNIK, TNNC1, TNNI3K, TNP1, TNRC6A, TOM1L2, TOMM5, TOP1MT, TOP2A, TOP3A, TOPBP1, TP53INP1, TPMT, TPPP, TPR, TPTE2, TRAF2, TRAPPC8, TRAT1, TREM2, TRIB2, TRIB3, TRIM46, TRIM50, TRIM8, TRIML1, TRMT10C, TRMT112, TRPC1, TRPC3, TRPC5, TRPV2, TSPAN17, TSPAN6, TSPO2, TTC36, TTC8, TUBA1C, TUBAL3, TUBGCP5, TWIST1, TWNK, TXK, TYROBP, TYW2, UBA52, UBC, UBE2D1, UBE2L3, UBE2N, UBQLN1, UBQLN2, UBXN11, UCHL3, UCN, UCP1, UFD1, UFSP2, UGGT1, UGT1A1, UGT2A2, UGT8, UHMK1, ULK1, UNC13A, UNCX, UQCR10, UQCRC2, UQCRH, USH1G, USO1, USP16, USP20, USP22, USP44, USP8, USP9Y, UTY, VASH1, VASP, VAV1, VAX2, VDR, VEGFD, VIL1, VNN1, VPS11, WAPL, WDR54, WFDC11, WFDC3, WFIKKN1, WNT1, WNT11, WNT16, WNT3A, WNT4, WNT5A, WNT5B, WNT7A, WNT9A, WRN, WWP1, WWTR1, XIRP2, XRCC4, YES1, YIPF4, YTHDF3, YWHAB, YWHAE, ZBP1, ZBTB1, ZCCHC3, ZDHHC20, ZDHHC22, ZFP36, ZFP36L1, ZNF268, ZNF337, ZNF485, ZNF675, ZNF837, ZNFX1, ZWILCH

Column: mmc5.xlsx-h_all_v2022_1_Hs_symbols-Unnamed_97
Genes (1857): AAAS, ABCA4, ABCB1, ABCB10, ABCB11, ABCG1, ABHD17B, ABHD6, ABL1, ABLIM3, ACACB, ACADVL, ACIN1, ACOX1, ACP4, ACSL3, ACSM4, ACSS1, ACTA2, ACTB, ACTC1, ACTG1, ACTL6A, ACTL6B, ACTN2, ACTN3, ACVR1, ACVR1C, ACVRL1, ADAM17, ADAM18, ADAMTS12, ADAMTS15, ADAMTS18, ADAMTS19, ADAMTSL5, ADCY5, ADCY6, ADCY8, ADGRA2, ADH1B, ADIPOQ, ADIPOR1, ADM2, ADNP, ADRA2B, ADSS2, ADTRP, AFG2A, AFG3L2, AGAP2, AGBL1, AGO1, AGO2, AGO4, AGT, AHCYL1, AHI1, AHSG, AIF1, AIFM1, AKIRIN2, AKR1B10, AKR1C3, AKR1C4, AKT1, AKT2, ALAD, ALDH3B1, ALDH8A1, ALK, ALOX5AP, ALX4, AMFR, AMIGO1, ANAPC2, ANAPC5, ANGPTL3, ANGPTL4, ANK3, ANKRD17, ANKRD50, ANLN, ANOS1, ANXA1, ANXA6, AP1B1, AP1G1, AP1S2, AP2A1, AP2A2, AP3B1, AP3S1, AP4E1, APC, APEX1, APLF, APLNR, APOA1, APOA4, APOA5, APOBEC3G, APOC2, APP, AQP1, AQR, AR, ARAF, AREG, ARF1, ARF4, ARF6, ARFGAP3, ARHGAP45, ARHGEF15, ARHGEF19, ARHGEF2, ARHGEF38, ARHGEF7, ARID2, ARID4B, ARID5A, ARIH1, ARL2, ARL8A, ARL8B, ARRB2, ASB17, ASIC4, ASPG, ASPN, ASS1, ASTN2, ASZ1, ATAT1, ATF2, ATF4, ATG10, ATG12, ATG3, ATN1, ATP1B2, ATP2B1, ATP2B4, ATP5F1B, ATP5IF1, ATP5MC1, ATP6V0A1, ATP6V0A4, ATP6V1B1, ATP6V1C1, ATP6V1D, ATP6V1F, ATRX, ATXN1, AURKC, AVPR1A, AWAT2, AXIN2, AZGP1, B2M, B3GALT1, B3GALT2, B3GAT1, B3GNT8, B4GALT5, BACE1, BAG3, BAIAP2, BAK1, BAP1, BBS1, BBS2, BBS5, BCAR1, BCAR3, BCL2, BCL2L1, BCL2L11, BCL6, BECN1, BEST1, BGLAP, BID, BIRC2, BIRC5, BIRC6, BLK, BLOC1S6, BLVRB, BMP10, BMP2, BMP7, BNIP3, BNIP3L, BOC, BRD4, BRD7, BRI3, BTK, BTN1A1, BTN3A2, BUB1B, BUB3, BYSL, C10orf90, C1QA, C1S, C2CD4A, C3, C8G, CA13, CABLES2, CACNB2, CACNG7, CACYBP, CADM1, CADM2, CALB1, CALCA, CALM1, CALU, CAMK2D, CAMSAP1, CAPN2, CAPN3, CARMIL1, CARNMT1, CASP3, CASP8, CASP9, CAV1, CBARP, CBLN1, CBR4, CBX3, CCDC13, CCDC186, CCDC78, CCDC88C, CCL13, CCL19, CCL21, CCL22, CCL23, CCL24, CCL27, CCL7, CCN1, CCN3, CCN4, CCNA1, CCNE2, CCNG1, CCNH, CCNI, CCNK, CCNT1, CCR1, CCR4, CCR7, CD180, CD209, CD36, CD44, CD46, CD55, CD81, CD86, CDC16, CDC20, CDC42BPA, CDC45, CDC6, CDC7, CDK5RAP3, CDKAL1, CDKL3, CDKN1B, CDKN2B, CEACAM1, CEACAM4, CEBPG, CELF1, CELF2, CENPV, CEP131, CEP41, CFAP90, CHAD, CHD5, CHMP1A, CHMP1B, CHMP2A, CHMP5, CHP1, CHRM2, CHRM3, CHRNA10, CHRNA3, CHRNA7, CHRNB1, CHRNB2, CHST1, CIRBP, CLASP2, CLC, CLCF1, CLCN1, CLCN4, CLDN17, CLDN4, CLEC4D, CLEC4E, CLEC4G, CLN3, CLNK, CLSTN1, CLXN, CMA1, CMKLR1, CMPK1, CMPK2, CMTM6, CNGA4, CNIH2, CNOT6L, CNP, CNPY3, CNTF, CNTROB, COG8, COL1A1, COL2A1, COL4A2, COL4A3, COL8A2, COMP, COPS5, CORO1A, CORO1C, COX15, CPA3, CPAP, CPB1, CPB2, CPLX4, CPNE5, CPPED1, CRABP1, CREB3L2, CREBL2, CRHR1, CRLF1, CSDE1, CSF1, CSF3, CSGALNACT1, CSK, CSNK1A1, CSPG5, CSRP1, CST9L, CSTB, CTBP2, CTHRC1, CTNNA2, CTNNB1, CTRC, CTSC, CUL3, CUX2, CX3CL1, CXADR, CXCL10, CXCL16, CYB561A3, CYFIP1, CYLD, CYP11A1, CYP19A1, CYP26B1, CYP2A13, CYP2C8, CYP4F2, DAB2, DAB2IP, DAG1, DAPK3, DAXX, DBI, DBNL, DCC, DCDC2, DCP2, DCTN1, DCTN5, DCUN1D3, DCX, DCXR, DDR2, DDX1, DDX11, DDX39B, DDX5, DEDD2, DEFA1, DEFB121, DENND10, DENND4A, DEPTOR, DERL3, DES, DET1, DFFB, DGAT2, DGKG, DGKH, DGKQ, DHDDS, DHRS3, DHRS7C, DHRSX, DHX36, DHX9, DKK1, DLG1, DLG4, DLX1, DLX3, DLX5, DMAC1, DMXL2, DNAAF1, DNAH11, DNAI2, DNAI3, DNAJA1, DNAJA3, DNAJB12, DNAJC5, DNM2, DNM3, DNMT1, DNMT3A, DOCK10, DOCK2, DOCK6, DOHH, DONSON, DPCD, DPEP1, DPYSL2, DPYSL5, DRD2, DRD3, DRD5, DSEL, DTNBP1, DTX2, DUS1L, DUSP1, DUSP29, DUSP6, DUSP9, DXO, DYNC1I1, DYNC1LI2, DYNC2LI1, DYRK2, DYRK3, DZANK1, E2F2, ECE1, ECSCR, ECT2, EDEM1, EDN1, EDN2, EDN3, EDNRB, EFEMP2, EFNA1, EFNA2, EFNA3, EGF, EGFL7, EGFR, EIF1AD, EIF2B1, EIF3F, EIF3J, EIF4E, EIF4EBP2, EIF5, EIF5A, EIF5AL1, ELK1, ELMOD2, ELOB, EMC10, EME1, EME2, ENPEP, ENPP3, EPB41L2, EPCAM, EPHA1, EPHA10, EPHA2, EPHA3, EPHA4, EPHA7, EPHX1, EPPIN-WFDC6, EQTN, ERC1, ERCC3, ERLEC1, ERO1A, ESAM, ESRRB, ETFA, ETFB, ETS2, EVL, EXOC2, EXOC7, EXOSC7, EXT1, EYA1, EYA2, EYS, EZH2, EZR, F13A1, F2R, F2RL2, F7, FABP5, FADD, FAF1, FAM107A, FAM111A, FAM156A, FAM91A1, FANCD2, FANCG, FANCM, FASLG, FASN, FAU, FBLN2, FBP1, FBXL19, FBXL3, FBXO27, FBXW8, FCRL3, FDX1, FDXR, FER, FERMT3, FGA, FGF1, FGF13, FGF19, FGF2, FGF20, FGF23, FGFR4, FGG, FHDC1, FIGNL1, FIS1, FITM2, FKBP1B, FKBP4, FLOT2, FLT3, FMN1, FMO5, FMR1, FN1, FOXA2, FOXC1, FOXG1, FOXK1, FOXN4, FOXO3, FOXS1, FPR3, FRMD7, FRS2, FSHB, FSIP2, FSTL1, FTCD, FTL, FUS, FUT9, FUZ, FXR1, FXYD2, FYN, FZD4, FZD5, FZD6, G6PC1, GAB1, GAB2, GABBR1, GABRA6, GABRE, GABRG2, GABRG3, GAL, GALE, GALNT18, GARIN4, GARRE1, GAS6, GATA3, GATA4, GATM, GBP1, GBP5, GBX2, GCG, GCH1, GCLC, GCNT2, GCNT4, GDF2, GDF3, GDPGP1, GEM, GEMIN2, GEN1, GFRA1, GFRAL, GGA1, GGT1, GHRHR, GHRL, GHSR, GIGYF2, GIP, GIPR, GIT1, GJD3, GLB1, GLG1, GLI2, GLI3, GLS2, GLTP, GLUL, GMEB1, GNAI1, GNAI2, GNAI3, GNAL, GNAQ, GNG2, GOLGA4, GOLGA6B, GOLGA8Q, GPAT4, GPBAR1, GPD2, GPER1, GPIHBP1, GPM6A, GPR15LG, GPR17, GPR18, GPR65, GPR78, GPR83, GPRC5C, GRAMD1C, GRB2, GREM1, GRIA1, GRIK3, GRIN2A, GRIN2B, GRIP2, GRM1, GRPEL2, GSDMA, GSK3A, GSK3B, GSPT1, GSR, GSTA5, GSTO1, GSTP1, GSTT1, GSTT2, GTF2H2C, GTF3A, GTPBP4, GUCA2B, GUCY2F, GYS1, H1-10, H2AC14, H2AC20, H2AC21, H2AC7, H2AX, H2BC10, H2BC14, H2BC17, H2BC26, H2BC3, H2BC6, H2BC7, H2BC9, H3-3B, H3C3, H3C4, H3C8, H4C1, H4C3, H4C4, H4C5, H4C6, H4C9, HACD3, HACE1, HAMP, HAUS3, HAUS4, HBB, HBS1L, HCAR2, HCLS1, HDAC1, HDAC4, HDAC8, HEG1, HES1, HEXA, HEXB, HEYL, HHLA2, HIF1A, HIPK1, HK3, HLA-DMB, HLA-DQB2, HLA-G, HLX, HMGB1, HMGB2, HNRNPA0, HNRNPA1, HOMER1, HORMAD1, HOXA13, HRAS, HRG, HRH1, HS2ST1, HS3ST5, HS3ST6, HSD17B10, HSD17B12, HSP90AA1, HSP90B1, HSPA1A, HSPA1B, HSPA5, HSPB8, HSPH1, HTATSF1, HTR1D, HTR2A, HTR2B, HTR2C, HTR7, HTRA1, HTRA2, HTT, HUS1, HYLS1, IDH2, IDH3G, IDO1, IFFO2, IFI27, IFIH1, IFNG, IFNL3, IFRD1, IFT140, IFT172, IFT46, IFT52, IFT88, IGF2R, IGFBP5, IKBKB, IKZF3, IL10, IL10RB, IL12B, IL13, IL15, IL17RC, IL18, IL1B, IL1RAPL1, IL2, IL2RA, IL2RG, IL31RA, IL33, IL4, IL5, IL6, ILK, IMPA1, INCENP, ING2, INHA, INHBB, INO80, INO80E, INPP5B, INPP5F, INPP5K, INSR, INTS11, INTU, IPO7, IQCF1, IRAK1, IRAK3, IRGM, IRS2, ISG20, ISL1, ISYNA1, ITGA1, ITGA3, ITGA5, ITGAM, ITGAV, ITGB1BP1, ITGB2, ITGB6, ITIH6, ITPKA, ITPR1, ITPR3, IVNS1ABP, JADE2, JAG1, JAK2, JAM3, JCAD, JMY, JTB, JUNB, JUP, KANK2, KANK3, KANSL2, KAT2B, KAT7, KBTBD13, KCMF1, KCNA4, KCNA5, KCNC1, KCND3, KCNE1, KCNG4, KCNH1, KCNH2, KCNH7, KCNJ10, KCNJ15, KCNJ4, KCNK2, KCNK4, KCNK6, KCNQ5, KCNS2, KCNS3, KCNU1, KCNV1, KCTD11, KDM4B, KDM4D, KDR, KHDRBS1, KHK, KIF15, KIF18A, KIF24, KIF2C, KIF5C, KIFAP3, KIR2DS4, KIT, KITLG, KL, KLF8, KLHL12, KLHL3, KLK11, KLK12, KLK2, KLK6, KLKB1, KLRC2, KLRK1, KMO, KMT5A, KNTC1, KRAS, KRT19, KRT2, KRT6A, KRT6C, KRTAP2-4, KYAT3, LAMB2, LAMTOR5, LARGE2, LARS1, LAT, LAT2, LATS2, LBR, LCE3A, LCE3C, LCOR, LCP1, LDLRAP1, LDOC1, LEP, LETM2, LGALS3, LGALS8, LGALS9, LGALSL, LHB, LHX1, LIF, LILRA2, LILRB1, LILRB4, LIMA1, LIME1, LIMK2, LIMS1, LIN28A, LIPF, LIPH, LMNA, LMOD1, LORICRIN, LOXL3, LPAR1, LPCAT1, LPGAT1, LPIN1, LRP5, LRP8, LRRC26, LSM4, LTA, LTBP3, LTBR, LTC4S, LUC7L2, LUZP1, LZTFL1, M1AP, MACROD2, MAFF, MAG, MAGEB16, MAGI2, MAGOH, MAIP1, MAK, MALT1, MAN1A2, MAN1C1, MANBA, MAOA, MAP1B, MAP1LC3A, MAP2, MAP2K1, MAP2K6, MAP3K11, MAP3K5, MAPK1, MAPK11, MAPK13, MAPK8, MAPK8IP3, MAPKAPK2, MAPT, MATN1, MBD2, MBP, MCM10, MCM5, MCM8, MEAF6, MECP2, MED21, MEF2C, MEGF9, MEIOC, MET, METTL23, METTL3, METTL4, MFAP2, MGARP, MGLL, MIB1, MIEF2, MIF, MIIP, MLLT1, MME, MMP14, MMP17, MMP23B, MMP7, MMP8, MON2, MOV10, MPC2, MPRIP, MRM2, MROH2B, MRPL36, MRPL45, MRPS11, MRPS5, MS4A1, MSC, MSH2, MSL1, MSRB2, MSTN, MT-ND1, MT-ND4L, MTA3, MTAP, MTCL2, MTMR2, MTMR4, MTMR6, MTNR1B, MTOR, MTR, MVB12A, MVD, MVP, MXD4, MYC, MYH4, MYH6, MYH9, MYO1C, MYO1E, MYO3A, MYO6, MYO7B, MYO9B, MYOC, MZB1, NAA30, NABP1, NACC1, NAP1L4, NBL1, NCK1, NCK2, NCOA4, NCOR1, NDE1, NDNF, NDUFA12, NDUFA7, NDUFA8, NDUFAF3, NDUFC2, NDUFV1, NDUFV2, NECTIN2, NEDD4L, NEK11, NEK2, NELFCD, NEUROD2, NF1, NFATC3, NFATC4, NFE2L2, NFIB, NFKB2, NFKBIA, NFYA, NHEJ1, NHLRC3, NIBAN1, NID1, NKD1, NKX2-1, NLGN1, NLGN3, NLRP10, NLRP2, NME2, NME5, NME7, NMI, NMT2, NMUR2, NNMT, NOD2, NOL3, NOP10, NOS2, NOS3, NPAP1, NPAT, NPC1, NPHP3, NPM1, NPM2, NPNT, NPPA, NPR3, NPRL2, NPSR1, NPTN, NPTX1, NPY, NPY5R, NQO1, NR1H4, NR2F2, NR4A3, NRP1, NRXN2, NSFL1C, NSL1, NSMCE3, NTAN1, NTF3, NTN1, NTNG2, NTRK2, NTRK3, NUDT10, NUDT7, NUMA1, NUP42, NUP54, NUP58, NUP85, NUP93, NXF2, NXF3, NXN, OAS1, OASL, ODC1, ODF2, ODF2L, OFD1, OGT, OLIG1, OMA1, OPN1LW, OPRM1, OR14C36, OR2T11, OR4C16, OR4C46, OR4C6, OR4K14, OR52B4, OR52E2, OR5B3, OR5L1, OR5T2, OR8B12, ORC4, ORM2, OSBPL8, OSR2, OTOP1, OXT, P2RX2, P2RX4, P2RX7, P4HB, PADI2, PADI6, PAK3, PANX1, PANX2, PAQR5, PARK7, PARP1, PBLD, PCDHGA2, PCOLCE, PCSK1, PDCD10, PDCD5, PDE4A, PDE5A, PDGFB, PDK3, PDX1, PELI3, PENK, PEX11A, PEX26, PEX5, PF4, PFKL, PFN2, PGAM4, PGAM5, PGAP2, PGLYRP1, PGM2L1, PGM5, PHACTR1, PHACTR3, PHAX, PHB2, PHF20, PHGDH, PHYH, PI4K2A, PI4K2B, PIAS4, PICK1, PIEZO1, PIGA, PIGQ, PIGS, PIK3C2B, PIK3CA, PIK3CD, PIK3R1, PIK3R2, PIK3R6, PIN1, PIP4K2A, PIP4P2, PIP5K1C, PITPNM3, PIWIL4, PKD1, PKD2, PKN2, PLA2G10, PLA2G3, PLA2G4E, PLA2G6, PLA2R1, PLAAT5, PLBD1, PLCB2, PLCG2, PLCL1, PLD1, PLEKHA8, PLEKHH2, PLG, PLK1, PLK2, PLK3, PLN, PLP2, PLPPR3, PLPPR5, PLSCR1, PLTP, PLXNA2, PLXNB2, PMAIP1, PML, PMP2, PMPCA, PNLDC1, PNPLA1, PNPLA6, PNRC2, POC1B, POGZ, POLD3, POLE4, POLR2A, POLR2G, POLR3A, POM121L12, POMGNT1, PON1, POR, POU4F1, POU4F2, PPARA, PPARD, PPARG, PPARGC1B, PPM1D, PPP1CA, PPP1CB, PPP1CC, PPP1R16B, PPP2CB, PPP2R1B, PPP2R2C, PPP3CA, PPP3CB, PPP4R1, PPP4R2, PRAME, PRAP1, PRDM14, PREP, PRKAA1, PRKCA, PRKCD, PRKCG, PRKCQ, PRKCSH, PRKCZ, PRKD1, PRKG2, PRKN, PRMT1, PRMT9, PROX1, PRPF8, PRRC2C, PRUNE1, PRXL2B, PSD4, PSEN2, PSIP1, PSMA2, PSMA3, PSMA8, PSMB10, PSMB11, PSMB3, PSMB4, PSMB7, PSMB9, PSMC2, PSMC3, PSMD11, PSMD14, PSME3, PSMF1, PTEN, PTGDR, PTGER4, PTGES, PTGS1, PTGS2, PTH, PTK2, PTK2B, PTPN11, PTPN2, PTPN22, PTPRG, PTPRZ1, PUM2, PYCARD, PYDC2, PYGO1, RAB11FIP3, RAB14, RAB15, RAB26, RAB31, RAB5A, RAB7A, RAC2, RAD1, RAD21, RAD23A, RAD23B, RAD50, RAD51, RAD51C, RAD54B, RANGAP1, RAP1A, RAP2B, RARRES2, RASD2, RB1, RBBP7, RBBP9, RBFOX1, RBM10, RBM3, RBP4, RBPJ, RC3H1, RC3H2, RDH5, RECQL5, REEP6, RELT, REST, RET, RFC4, RFFL, RFTN1, RFX3, RFX6, RGCC, RGL1, RGN, RGP1, RGS12, RGS14, RGS17, RHBDD1, RHOA, RHOD, RHOJ, RHOQ, RIPK1, RIPK2, RIPK3, RIPOR2, RMDN3, RMND1, RNASE3, RNASEK, RNF13, RNF139, RNF157, RNF19B, ROBO1, ROBO2, RORA, RP2, RPAIN, RPE65, RPH3A, RPL10, RPL21, RPL3, RPL30, RPL35, RPL35A, RPL37A, RPL38, RPP14, RPS10, RPS13, RPS27A, RPS27L, RPS29, RPS3, RPS6KA3, RPS6KB1, RRAGC, RSPH9, RSPO3, RUNX1, RUVBL1, RUVBL2, RYR2, RYR3, S100A8, S100P, SAA1, SAMD8, SASH3, SBDS, SCAP, SCARB1, SCARB2, SCARF1, SCN11A, SCN1B, SCN3B, SCN8A, SCRIB, SCRN2, SDC2, SDCCAG8, SEC24B, SELENOT, SEMA3A, SEMG2, SENP7, SEPTIN4, SERPINC1, SERPINE2, SERPINI1, SESN3, SETD1B, SFRP1, SFRP4, SFXN2, SGF29, SGMS2, SH2D1A, SH2D1B, SH3BP4, SH3GL3, SHANK3, SHB, SHCBP1L, SHH, SHISA7, SHOC2, SIAH1, SIDT2, SIN3A, SIRT1, SIRT2, SIX3, SKI, SKP1, SKP2, SLAMF1, SLBP, SLC10A2, SLC10A3, SLC12A5, SLC13A3, SLC15A3, SLC16A12, SLC18A3, SLC1A1, SLC1A4, SLC1A7, SLC24A5, SLC25A27, SLC25A28, SLC2A1, SLC30A10, SLC31A1, SLC31A2, SLC35C1, SLC38A2, SLC38A3, SLC38A9, SLC39A12, SLC39A3, SLC39A4, SLC3A2, SLC45A3, SLC46A1, SLC4A1, SLC4A10, SLC4A4, SLC6A20, SLC6A3, SLC6A6, SLC7A11, SLC7A3, SLC9A1, SLC9A4, SLC9A6, SMAD3, SMAD4, SMARCD1, SMARCD3, SMC1A, SMC6, SMO, SMPD1, SMPD4, SNCA, SNCG, SNTA1, SNU13, SNX10, SNX18, SNX3, SNX9, SORT1, SOS1, SOX2, SOX4, SOX9, SP100, SPHK1, SPIRE1, SPPL2C, SPRY4, SRC, SREBF1, SRI, SRM, SRMS, SRRD, SRRM2, SRSF3, SS18L1, ST6GALNAC3, ST7L, ST8SIA3, STAC3, STAP1, STAR, STAT3, STATH, STAU2, STC1, STIM1, STIM2, STK26, STK33, STRAP, STRC, STX11, STX1B, STX4, STXBP5, SUFU, SULF1, SULT2B1, SUMO1, SUN1, SUPV3L1, SUSD4, SVBP, SVIP, SWAP70, SYAP1, SYCE2, SYF2, SYNE2, SYNGR2, SYNPO2L, SYNRG, SYS1, SYT3, SYT8, SYTL2, TAB1, TAB3, TAC3, TADA1, TAF11, TAF4B, TAF8, TAFAZZIN, TAGLN, TAL1, TAOK1, TAPBP, TBC1D3H, TBX1, TBX3, TBXAS1, TCAP, TCF21, TCN2, TEK, TERF1, TEX101, TFAP2A, TFAP2B, TFPT, TFR2, TFRC, TG, TGFB1, TGFB2, TGFBR1, THBS1, TICAM1, TICAM2, TICRR, TIGAR, TIMM10B, TIPRL, TIRAP, TJP2, TLR2, TLR4, TLR7, TLX2, TMBIM6, TMC1, TMC2, TMC8, TMEM119, TMEM120A, TMEM120B, TMEM161A, TMEM175, TMEM184A, TMEM95, TMF1, TMIGD2, TMPRSS6, TMX3, TNF, TNFAIP3, TNFAIP6, TNFRSF18, TNFRSF21, TNFSF4, TNNI1, TNRC6C, TOGARAM1, TOP2B, TOPBP1, TOR1A, TP53, TP53INP2, TPI1, TRAF6, TRAK1, TRARG1, TRERF1, TREX1, TRIB3, TRIM24, TRIM25, TRMT5, TRMT61B, TRPC3, TRPC6, TSPO, TSPY1, TSSK2, TTK, TTLL6, TUBA1B, TUBA4B, TUBB, TUBB8, TUBGCP5, TULP3, TWIST1, TWSG1, TYK2, UBAP1, UBB, UBC, UBE2C, UBE2N, UBL4A, UBQLN1, UBQLN4, UBXN2A, UFD1, UFL1, UGCG, UGT1A3, UGT1A9, UGT2B7, UHMK1, UIMC1, ULK1, UMOD, UNC13C, UPF3B, UQCC3, UQCR11, UQCRFS1, USH1G, USP18, USP26, USP36, USP5, USP8, UTP20, VAMP8, VAX1, VCL, VEZT, VIL1, VIP, VPS13D, VPS25, VPS33A, VPS45, VPS53, VTI1A, WAS, WASHC5, WDFY3, WDPCP, WDR1, WDR12, WDR20, WDR91, WFDC8, WFDC9, WNK1, WNT1, WNT10A, WNT11, WNT16, WNT2B, WNT5B, WNT7B, WWP1, WWP2, XCL2, XIAP, XKR8, XPC, XPNPEP3, XPOT, XRCC5, XRCC6, XRN2, YKT6, YOD1, YWHAQ, YWHAZ, ZACN, ZBED6, ZBTB1, ZBTB16, ZBTB7B, ZC3H12A, ZC3H12D, ZDHHC13, ZDHHC3, ZDHHC6, ZFX, ZFYVE1, ZNF304, ZNF35, ZNF540, ZNRF2, ZP3, ZWINT
